Paper: PMC10331972
Gene lists read by software from the paper's tables and supplementary files (Rummagene). Names were converted to human gene symbols, whatever the organism studied; row order is not kept.

Column: 40478_2023_1609_MOESM1_ESM.xls-Peptide-Gene_names
Caption: for comparative analysis of surfaceome of MB cells through therapy. The glycocapture protocol (Fig. **1**)  Supplementary Material 1: Fig. 1, related to Fig. 1 Glycocapture box blot (A) prior to and (B) after SUC2-normalization (yellow dot; NPVLAANSTQFRDPK peptide). (C) Hierarchical clustering heatmap based on Euclidean distance of differentially expressed proteins demonstrating close clustering of technical triplicates. (D) ITGA5 peptide tag intensity, (E)ITGA5 mRNA expression and (F) ITGB1 protein expression in Group 3 MB cells isolated at pre-determined timepoints through therapy. (G) Comparison of ITGA5 intensity to SUC2 demonstrating selective enrichment for ITGA5 in Group 3 MB through therapy. Bars represent mean of at least three technical replicates. *p ≤ 0.05, **p ≤ 0.001, ***p ≤ 0.0001, ****p ≤ 0.00001; unpaired t-test or one-way ANOVA with Sidak’s method for multiple comparisons. Fig. 2, related to Fig. 1. (A) A Venn diagram demonstrating the number of unique and overlapping surface proteins enriched at each stage of therapy when compared to their expression at engraftment and control timepoints. (B) A list of proteins used to generate the Venn diagram. R = post-radiation; RC = post-chemoradiotherapy; Re = relapse. Fig. 2, related to Fig. 2. In silico evaluation of ITGA5 in publicly available MB repository. (A) Kaplan-Meir curve demonstrating worse overall survival in patients (n = 288) with relative mRNA expression of ITGA5 over 4.6 (RMA- Normalized). (B) Transcriptional expression of ITGA5 of 632 patients across 12 MB subtypes described in Cavalli et al. and (C) based on age group affiliation. **p ≤ 0.001; one-way ANOVA with Dunnett’s method for multiple comparisons. Fig. 3, related to Fig. 3. Characterization and validation of ITGA5 KD. (A) mRNA expression of ITGA5 in HEK293FT cells post ITGA5 KD. (B) Microscopic images of HEK293FT cells post ITGA5 KD. Changes in (C)ITGA5 mRNA expression in reccurent Group 3 MB cells post ITGA5 KD. (D) Flow cytometric evaluation of changes in ITGA5 surface expression in HD-MB03-Re cells post ITGA5 KD. Bars represent mean of at least three technical replicates. *p ≤ 0.05, **p ≤ 0.001, ***p ≤ 0.0001, ****p ≤ 0.00001; unpaired t-test or one-way ANOVA with Sidak’s method for multiple comparisons. Fig. 4, related to Fig. 4. Selectivity characterization of dioscin in recurrent Group 3 MB cells and hNSCs. (A) Dose response curves and (B) corresponding IC50 concentrations and hill slopes of dioscin in hNSCs and three recurrent Group 3 MB lines. Points represent mean of three technical replicates, normalized to DMSO. Error bars represent standard error of the mean. IC50 and Hill slope values standardized to two decimal places. Fig. 5, related to Fig. 4. Expression of ITGA5 in healthy human tissue samples (A) ITGA5 protein levels as detected by whole cell proteomics in health tissues, reported by Wang et al. Protein intensity is reported as intensity-based absolute quantification (iBAQ) values, normalized usi [...]
Genes (546): ABCA2, ABCA7, ACP2, ADAM10, ADAM17, ADAM9, ADAMTS4, ADGRA3, ADGRG1, ADGRL1, ADGRL2, ADGRV1, AGRN, ALCAM, AMIGO1, ANGPTL2, ANO6, ANPEP, ANTXR1, APLP2, APMAP, AQP1, ARSB, ARSF, ARSK, ASAH1, ASIC4, ASPH, ASTN2, ATAD1, ATF6, ATF6B, ATP1B1, ATP1B2, ATP1B3, ATP6AP1, ATP6V0A2, ATRN, B3GALNT2, B3GNT2, B4GALNT3, B4GALNT4, B4GALT3, B4GAT1, BCAM, BMP1, BMP7, BPNT2, BSG, BTD, CACNA2D1, CACNA2D2, CADM1, CADM2, CADM3, CALU, CANT1, CASD1, CCDC80, CD276, CD44, CD47, CD55, CD58, CD63, CDC42EP3, CDC50A, CDH11, CDH15, CDH2, CDON, CELSR2, CEMIP2, CERCAM, CERS2, CERS6, CHPF2, CHRDL1, CHST10, CHST12, CLCN3, CLCN5, CLN5, CLPTM1, CLSTN2, CLU, CNN3, CNNM2, CNNM4, CNPY3, CNTN1, CNTNAP1, COCH, COL5A1, COLGALT1, COLGALT2, CPD, CPE, CPQ, CREB3L2, CREG1, CRTAP, CSPG4, CTNND1, CTSA, CTSC, CTSD, CTSF, CTSL, CTSV, DAG1, DISP2, DISP3, DNASE2, DPP10, DPP6, DPP7, DPY19L3, DPY19L4, DSCAML1, DSG2, ECE1, EDEM3, EDIL3, EFCAB14, EFNA5, EFNB1, ELFN1, ELOVL6, EMC1, EMC10, ENTPD5, EOGT, EPHB2, ERAP1, ERAP2, ERBB3, ERGIC2, ERO1A, ERO1B, ESAM, EXT1, EXTL3, EYS, F11R, F2R, FAM171A1, FAM174A, FAM234A, FAM234B, FAS, FAT1, FBLN1, FKBP10, FKBP14, FKBP7, FKBP9, FLRT2, FLT1, FOXRED2, FRAS1, FREM2, FSTL1, GAA, GABBR2, GABRA5, GABRB3, GALNS, GALNT1, GALNT13, GALNT18, GANAB, GBA1, GDE1, GDPD5, GFRA1, GGCX, GGT1, GGT5, GGT7, GLA, GLB1, GLB1L, GLCE, GLG1, GLRB, GLT8D1, GNPTAB, GNPTG, GNS, GOLIM4, GOLM1, GOLM2, GPNMB, GPR107, GPR37, GRIK3, GRM4, GRN, GUSB, GXYLT1, GXYLT2, HEG1, HEXB, HFE, HGSNAT, HLA-A, HLA-B, HMCN1, HNRNPH1, HNRNPU, HPX, HS2ST1, HS6ST2, HSP90B1, HSPA13, HYOU1, ICAM5, IDS, IDUA, IFNAR1, IFNAR2, IGF1R, IGF2R, IGSF21, IGSF3, IGSF8, IGSF9, IKBIP, IL11RA, IL17RA, IL1RAP, IL6ST, INHBE, INSR, ITFG1, ITGA3, ITGA4, ITGA5, ITGA6, ITGA7, ITGA8, ITGA9, ITGAV, ITGB1, ITPRIP, JAG1, JAM2, JAM3, JPT1, KDM3B, KIAA0319L, KIAA1549, KIRREL1, LAMA4, LAMA5, LAMB1, LAMB2, LAMC1, LAMP1, LAMP2, LARGE1, LDLR, LEMD2, LGALS3BP, LGI2, LGMN, LIFR, LIPA, LMAN2, LMAN2L, LNPEP, LOX, LRFN1, LRFN3, LRIG1, LRIG3, LRP1, LRP4, LRP8, LRPAP1, LRRC24, LRRC8A, LRRC8B, LRRN1, LTBP1, M6PR, MAN2A1, MAN2A2, MAN2B1, MAN2B2, MARCKSL1, MBTPS1, MCOLN1, MEGF8, MELK, MELTF, MFAP4, MGAT4B, MGAT5, MIA3, MINPP1, MPZL1, MRC2, MSR1, MXRA5, MYORG, NAAA, NAGA, NAXD, NCAM1, NCEH1, NCLN, NCSTN, NDST1, NDST2, NECTIN1, NECTIN3, NEMP1, NEO1, NFASC, NHLRC3, NOTCH2, NPC1, NPR1, NPTN, NRCAM, NTN3, NUDCD2, NXPH4, OGFOD3, OLFM1, OLFM2, OSTM1, P2RX4, P3H1, P3H4, P4HA1, P4HTM, PACC1, PBXIP1, PCDHB3, PCDHGC3, PCLAF, PCSK2, PCYOX1, PDGFC, PGAP1, PGAP3, PICALM, PIEZO1, PIGN, PIGT, PKD1, PLA2G15, PLA2G3, PLBD2, PLD3, PLOD1, PLOD2, PLOD3, PLTP, PLXNA1, PLXNA2, PLXNB2, PLXND1, PNPLA6, PODXL, PODXL2, POFUT1, POFUT2, POFUT4, POGLUT1, POGLUT3, POMGNT2, POMT1, POMT2, PON2, PPIA, PPIC, PPT1, PRELP, PRNP, PROM1, PSAP, PTCHD1, PTGFRN, PTK7, PTPRA, PTPRF, PTPRG, PTPRJ, PTPRK, PTPRM, PTPRS, PTPRU, PVR, PXYLP1, QSOX2, RCN1, RCN3, RNF149, ROBO1, RPN1, RTN4R, SCAP, SCARA3, SCARB1, SCARB2, SDK2, SEL1L, SELENON, SEMA3A, SEMA4B, SEMA4D, SEMA4F, SEMA4G, SEMA5B, SERINC3, SERPINF1, SERPINI1, SEZ6, SEZ6L2, SGCB, SGCD, SGCE, SGSH, SIAE, SIL1, SLC12A2, SLC12A9, SLC15A4, SLC29A1, SLC2A1, SLC2A4, SLC36A4, SLC39A10, SLC39A14, SLC39A6, SLC3A2, SLC44A1, SLC44A2, SLC46A1, SLC4A7, SLC7A1, SLC7A2, SLC9A7, SLCO4A1, SMPDL3B, SORCS2, SORL1, SORT1, SOX2, SPARC, SPPL2A, SPRING1, SRC, SSR1, SSR2, ST3GAL1, ST3GAL2, ST3GAL4, STAU2, STIM1, STK31, STOM, STS, SUCO, SULF1, SULF2, SUMF1, SUN1, SUN2, SUSD1, SUSD2, SV2A, SV2B, SYPL1, SYT1, TCTN1, TCTN3, TENM3, TF, TFPI2, TFRC, TGFB1, TGFB2, TGFB3, TGOLN2, THBS1, THBS3, THSD7B, TIMP1, TLL2, TM2D1, TM2D3, TM9SF3, TMED4, TMED9, TMEM106B, TMEM131, TMEM131L, TMEM132A, TMEM158, TMEM181, TMEM219, TMEM231, TMEM245, TMEM248, TMEM259, TMEM59, TMEM63C, TMEM87A, TMEM9, TMPO, TMTC3, TMTC4, TMX3, TMX4, TNC, TNFRSF21, TOR1AIP2, TOR1B, TOR3A, TPBG, TPP1, TSPAN11, TSPAN15, TSPAN3, TSPAN33, TTC17, TTYH3, TUSC3, TXNDC11, TXNDC15, TXNDC16, TYRO3, UBAP2L, UGGT1, UGT3A1, UGT8, UST, VCAN, VTN, YIPF3, YTHDF3

Column: 40478_2023_1609_MOESM1_ESM.xls-Protein-Unnamed_0
Genes (546): ABCA2, ABCA7, ACP2, ADAM10, ADAM17, ADAM9, ADAMTS4, ADCYAP1R1, ADGRA3, ADGRG1, ADGRL1, ADGRL2, ADGRV1, AGRN, ALCAM, AMIGO1, ANGPTL2, ANO6, ANPEP, ANTXR1, APLP2, APMAP, AQP1, ARSB, ARSF, ARSK, ASAH1, ASIC4, ASPH, ASTN2, ATAD1, ATF6, ATF6B, ATP1B1, ATP1B2, ATP1B3, ATP6AP1, ATP6V0A2, ATRN, B3GALNT2, B3GNT2, B4GALNT3, B4GALNT4, B4GALT3, B4GAT1, BCAM, BMP1, BMP7, BPNT2, BSG, BTD, CACNA2D1, CACNA2D2, CADM1, CADM2, CADM3, CALU, CANT1, CASD1, CCDC80, CD276, CD44, CD47, CD55, CD58, CD63, CDC42EP3, CDC50A, CDH11, CDH15, CDH2, CDON, CELSR2, CEMIP2, CERCAM, CERS2, CERS6, CHPF2, CHRDL1, CHST10, CHST12, CLCN3, CLCN5, CLN5, CLPTM1, CLSTN2, CLU, CNN3, CNNM2, CNNM4, CNPY3, CNTN1, CNTNAP1, COCH, COL5A1, COLGALT1, COLGALT2, CPD, CPE, CPQ, CREB3L2, CREG1, CRTAP, CSPG4, CTNND1, CTSA, CTSC, CTSD, CTSF, CTSL, CTSV, DAG1, DISP2, DISP3, DNASE2, DPP10, DPP6, DPP7, DPY19L3, DPY19L4, DSCAML1, DSG2, ECE1, EDEM3, EDIL3, EFCAB14, EFNA5, EFNB1, ELFN1, ELOVL6, EMC1, EMC10, ENTPD5, EOGT, EPHB2, ERAP1, ERAP2, ERBB3, ERGIC2, ERO1A, ERO1B, ESAM, EXT1, EXTL3, EYS, F11R, F2R, FAM171A1, FAM174A, FAM234A, FAM234B, FAS, FAT1, FBLN1, FKBP10, FKBP14, FKBP7, FKBP9, FLRT2, FLT1, FOXRED2, FRAS1, FREM2, FSTL1, GAA, GABBR2, GABRA5, GABRB3, GALNS, GALNT1, GALNT13, GALNT18, GANAB, GBA1, GDE1, GDPD5, GFRA1, GGCX, GGT5, GGT7, GLA, GLB1, GLB1L, GLCE, GLG1, GLRB, GLT8D1, GNPTAB, GNPTG, GNS, GOLIM4, GOLM1, GOLM2, GPNMB, GPR107, GPR37, GRIK3, GRM4, GRN, GUSB, GXYLT1, GXYLT2, HEG1, HEXB, HFE, HGSNAT, HLA-A, HLA-B, HMCN1, HNRNPH1, HNRNPU, HPX, HS2ST1, HS6ST2, HSPA13, HYOU1, ICAM5, IDS, IDUA, IFNAR1, IFNAR2, IGF1R, IGF2R, IGSF21, IGSF3, IGSF8, IGSF9, IKBIP, IL11RA, IL17RA, IL1RAP, IL6ST, INHBE, INSR, ITFG1, ITGA3, ITGA4, ITGA5, ITGA6, ITGA7, ITGA8, ITGA9, ITGAV, ITGB1, ITPRIP, JAG1, JAM2, JAM3, JPT1, KDM3B, KIAA0319L, KIAA1549, KIRREL1, LAMA4, LAMA5, LAMB1, LAMB2, LAMC1, LAMP1, LAMP2, LARGE1, LDLR, LEMD2, LGALS3BP, LGI2, LGMN, LIFR, LIPA, LMAN2, LMAN2L, LNPEP, LOX, LRFN1, LRFN3, LRIG1, LRIG3, LRP1, LRP4, LRP8, LRPAP1, LRRC24, LRRC8A, LRRC8B, LRRN1, LTBP1, M6PR, MAN2A1, MAN2A2, MAN2B1, MAN2B2, MARCKSL1, MBTPS1, MCOLN1, MEGF8, MELK, MELTF, MFAP4, MGAT4B, MGAT5, MIA3, MINPP1, MPZL1, MRC2, MSR1, MXRA5, MYORG, NAAA, NAGA, NAXD, NCAM1, NCEH1, NCLN, NCSTN, NDST1, NDST2, NECTIN1, NECTIN3, NEMP1, NEO1, NFASC, NHLRC3, NOTCH2, NPC1, NPR1, NPTN, NRCAM, NTN3, NUDCD2, NXPH4, OGFOD3, OLFM1, OLFM2, OSTM1, P2RX4, P3H1, P3H4, P4HA1, P4HTM, PACC1, PBXIP1, PCDHGC3, PCLAF, PCSK2, PCYOX1, PDGFC, PEMT, PGAP1, PGAP3, PICALM, PIEZO1, PIGN, PIGT, PKD1, PLA2G15, PLA2G3, PLBD2, PLD3, PLOD1, PLOD2, PLOD3, PLTP, PLXNA1, PLXNA2, PLXNB2, PLXND1, PNPLA6, PODXL, PODXL2, POFUT1, POFUT2, POFUT4, POGLUT1, POGLUT3, POMGNT2, POMT1, POMT2, PON2, PPIA, PPIC, PPT1, PRELP, PRNP, PROM1, PSAP, PTCHD1, PTGFRN, PTK7, PTPRA, PTPRF, PTPRG, PTPRJ, PTPRK, PTPRM, PTPRS, PTPRU, PVR, PXYLP1, QSOX2, RCN1, RCN3, RNF149, ROBO1, RPN1, RTN4R, SCAP, SCARA3, SCARB1, SCARB2, SDK2, SEL1L, SELENON, SEMA3A, SEMA4B, SEMA4D, SEMA4F, SEMA4G, SEMA5B, SERINC3, SERPINF1, SERPINI1, SEZ6, SEZ6L2, SGCB, SGCD, SGCE, SGSH, SIAE, SIL1, SLC12A2, SLC12A9, SLC15A4, SLC1A5, SLC29A1, SLC2A1, SLC2A4, SLC36A4, SLC39A10, SLC39A14, SLC39A6, SLC3A2, SLC44A1, SLC44A2, SLC46A1, SLC4A7, SLC7A1, SLC7A2, SLC9A7, SLCO4A1, SMPDL3B, SORCS2, SORL1, SORT1, SOX2, SPARC, SPPL2A, SPRING1, SRC, SSR1, SSR2, ST3GAL1, ST3GAL2, ST3GAL4, STAU2, STIM1, STK31, STOM, STS, SUCO, SULF1, SULF2, SUMF1, SUN1, SUN2, SUSD1, SUSD2, SV2A, SV2B, SYPL1, SYT1, TCTN1, TCTN3, TENM3, TF, TFPI2, TFRC, TGFB1, TGFB2, TGFB3, TGOLN2, THBS1, THBS3, THSD7B, TIMP1, TLL2, TM2D1, TM2D3, TM9SF3, TMED4, TMED9, TMEM106B, TMEM131, TMEM131L, TMEM132A, TMEM158, TMEM181, TMEM219, TMEM231, TMEM245, TMEM248, TMEM259, TMEM59, TMEM63C, TMEM87A, TMEM9, TMPO, TMTC3, TMTC4, TMX3, TMX4, TNC, TNFRSF21, TOR1AIP2, TOR1B, TOR3A, TPBG, TPP1, TSPAN11, TSPAN15, TSPAN3, TSPAN33, TTC17, TTYH3, TUSC3, TXNDC11, TXNDC15, TXNDC16, TYRO3, UBAP2L, UGGT1, UGT3A1, UGT8, UST, VCAN, VTN, YIPF3, YTHDF3

Column: 40478_2023_1609_MOESM1_ESM.xls-Protein-Unnamed_2
Genes (47): ADAM10, ALCAM, ANPEP, ATP1B3, BCAM, BSG, CD276, CD44, CD47, CD55, CD58, CD63, CDH2, F11R, FAS, GGT1, IGF1R, IGF2R, IGSF8, IL17RA, IL6ST, INSR, ITGA5, ITGA6, ITGAV, ITGB1, JAG1, JAM2, LAMP1, LAMP2, LIFR, LRP1, MELTF, MRC2, MSR1, NCAM1, NECTIN1, NECTIN3, PRNP, PROM1, PTGFRN, PTPRJ, PVR, SEMA4D, SLC44A1, TFRC, TNFRSF21

Column: 40478_2023_1609_MOESM1_ESM.xls-Proteins_of_interest-Gene_names
Genes (22): ASIC4, ATP6V0A2, CCDC80, CPQ, DAG1, FAM171A1, FAM174A, FAT1, GABRA5, HNRNPU, IFNAR1, IL17RA, ITGA5, LAMA4, LRIG3, LTBP1, NECTIN3, PLXNA2, SLC36A4, SPRING1, SULF1, TPBG
